Paper: PMC7076015
Gene lists read by software from the paper's tables and supplementary files (Rummagene). Names were converted to human gene symbols, whatever the organism studied; row order is not kept.

Column: 41598_2020_61369_MOESM2_ESM.xlsx-Proteins-Gene_Symbol
Caption: Supplementary Information
Genes (1109): AATF, ABCC11, ABCF1, ABI1, ABI2, ABLIM1, ACBD3, ACIN1, ACTB, ACTC1, ACTL6A, ACTL6B, ADD1, ADD2, ADD3, ADNP, AFAP1, AFF3, AFF4, AGL, AHCTF1, AHCYL1, AHCYL2, AHDC1, AKAP12, AKAP17A, AKAP8, AKAP8L, ALB, ALKBH5, ALYREF, ANK2, ANKRD11, ANKRD17, ANP32A, ANP32B, ANP32E, AP2A1, AP3B1, AP3B2, AP3D1, AP3M1, AP3M2, AP3S1, APC, APC2, API5, ARB2A, ARCN1, ARGLU1, ARHGAP21, ARHGAP33, ARID1A, ARID1B, ARID2, ARID4B, ARL6IP4, ARNT2, ASCC3, ASH2L, ATAT1, ATG16L1, ATP5F1A, ATP5F1B, ATP5IF1, ATRX, BACC1, BACH2, BASP1, BAZ1B, BAZ2A, BAZ2B, BCAS2, BCL11A, BCL7A, BCL7B, BCL7C, BCLAF1, BCOR, BCORL1, BCR, BIVM-ERCC5, BMS1, BOP1, BPTF, BRD3, BRD4, BRD7, BRD8, BRD9, BRPF1, BTF3, BTF3L4, BUB3, BUD13, BZW1, BZW2, C11orf58, C12orf43, C1QBP, C1orf35, C1orf52, CAAP1, CACTIN, CAMK2B, CAPRIN1, CAPZA1, CAPZB, CASZ1, CBLL1, CBX1, CBX2, CBX4, CBX5, CBX8, CCAR1, CCDC82, CCNK, CCNL2, CCNT2, CCT5, CCT8, CD2BP2, CDC40, CDC42BPA, CDC42BPB, CDC42EP4, CDC5L, CDC73, CDK12, CDK13, CDK2AP2, CDK5, CDK9, CEBPZ, CECR2, CENPV, CEP170, CETN2, CFDP1, CHAMP1, CHD2, CHD3, CHD4, CHD7, CHD8, CHD9, CHERP, CHLSN, CHTOP, CIRBP, CKAP5, CLASP1, CLASP2, CLCC1, CLINT1, CLIP2, CLPX, CMAS, CNOT1, CNOT12, COIL, COMMD3-BMI1, COPA, COPS8, CPLANE1, CPSF1, CPSF2, CPSF3, CPSF4, CPSF6, CPSF7, CRMP1, CSNK2A1, CSNK2A2, CSTF2, CTBP2, CTCF, CTDSPL2, CTIF, CTNND1, CTNND2, CTPS1, CTR9, CUX1, CWC15, CWC22, CWC25, CYFIP1, CYFIP2, CYP2S1, DACH1, DAXX, DBN1, DCLK1, DCLK2, DCX, DDB1, DDX1, DDX10, DDX17, DDX18, DDX20, DDX21, DDX23, DDX24, DDX27, DDX39B, DDX42, DDX46, DDX5, DDX50, DDX51, DDX56, DDX6, DECR1, DEK, DENND5A, DGKZ, DHX15, DHX16, DHX30, DHX37, DHX40, DHX57, DHX8, DHX9, DIDO1, DIP2B, DIP2C, DKC1, DLG5, DMAP1, DMD, DNAJC21, DNTTIP2, DOCK7, DPF1, DPF2, DPF3, DPY30, DPYSL2, DPYSL3, DPYSL4, DR1, DROSHA, DSG1, DSP, DTD1, DVL2, DYNC1H1, DYNC1I2, DYNC1LI2, DYNLL1, EDC4, EEF1A1, EFTUD2, EHMT1, EHMT2, EIF1AY, EIF2AK2, EIF2B3, EIF2S1, EIF2S2, EIF3A, EIF3B, EIF3C, EIF3D, EIF3E, EIF3F, EIF3G, EIF3H, EIF3I, EIF3K, EIF3L, EIF3M, EIF4A2, EIF4A3, EIF4B, EIF4E, EIF4ENIF1, EIF4G1, EIF4G2, EIF5, ELAVL1, ELAVL2, ELAVL4, EMD, ENY2, EPAS1, EPB41, EPB41L3, EPB41L5, ERH, ESF1, EVI5L, EWSR1, EXOSC5, EXOSC6, FAM120A, FAM120C, FAM169A, FAM171A2, FAM76B, FBL, FBLL1, FBXL12, FBXL19, FGFBP3, FIBP, FIP1L1, FLG, FLG2, FMN2, FMR1, FNBP4, FRG1, FRMD4A, FTSJ3, FXR1, FXR2, FYTTD1, G3BP2, GAPDH, GAPDHS, GAR1, GATAD2A, GATAD2B, GEMIN2, GLYR1, GNL1, GPATCH1, GPATCH8, GPD1L, GPS1, GRWD1, GTF2E1, GTF2F1, GTF2F2, GTF3C2, GTF3C4, GTF3C5, GTPBP4, GYS1, H1-0, H1-10, H1-3, H1-5, H2AZ1, H2BC11, H2BC15, H3-7, HDAC2, HDAC7, HDGF, HIC2, HIP1R, HIRIP3, HLTF, HMG20A, HMGA1, HMGA2, HMGB1, HMGB2, HMGB3, HMGN1, HMGN2, HMGN3, HMGN4, HMGXB4, HNRNPA0, HNRNPA1, HNRNPA2B1, HNRNPA3, HNRNPAB, HNRNPC, HNRNPD, HNRNPH1, HNRNPH2, HNRNPH3, HNRNPK, HNRNPL, HNRNPM, HNRNPR, HNRNPU, HNRNPUL1, HNRNPUL2, HP1BP3, HRNR, HSD17B4, HSP90AA1, HSP90AB1, HSP90B1, HSPA12A, HSPA5, HSPA8, HTATSF1, IFT27, IFT52, IFT57, IFT74, IFT81, IFT88, IGF2BP1, IGF2BP2, IGF2BP3, IK, ILF2, ILF3, IMP3, INA, INIP, INPP5B, INTS3, IWS1, JUP, KAT7, KDM1A, KDM2B, KDM3B, KDM4A, KDM4B, KDM5A, KDM5B, KHDRBS1, KIAA0513, KIF21B, KIF2A, KIFAP3, KLF12, KPNA1, KPNA2, KPNA6, KPNA7, KPNB1, KRI1, KRT1, KRT10, KRT13, KRT14, KRT16, KRT2, KRT4, KRT5, KRT6A, KRT6B, KRT73, KRT9, LARP1, LARP7, LBR, LCORL, LENG8, LEO1, LIMCH1, LIN28B, LPAR6, LRRC47, LRWD1, LSG1, LSM14B, LUC7L, LUC7L2, LUC7L3, LYAR, MAB21L1, MACROH2A1, MADD, MAFG, MAGED1, MAGI1, MAGOHB, MAK, MAP1A, MAP1B, MAP1S, MAP2, MAP4K4, MAP6, MAP7D1, MAPK8IP2, MAPK8IP3, MAPT, MARCKS, MARCKSL1, MARK1, MAX, MBD2, MBD3, MDC1, MEAF6, MECP2, MED1, MED14, MED16, MED22, MED23, MED29, MED31, MEIS1, MEN1, MEPCE, MFAP1, MGA, MICAL3, MINK1, MISO1, MLLT1, MLLT10, MLLT3, MNT, MOCS1, MORC2, MORF4L2, MPHOSPH10, MPHOSPH8, MRGBP, MRPS14, MRPS18B, MRPS22, MRPS23, MRPS31, MRPS35, MSH6, MSI1, MSL1, MTA1, MTA2, MTA3, MTDH, MTMR1, MTMR2, MTREX, MYBBP1A, MYEF2, MYH10, MYH9, MYL12A, MYL6, MYO18A, MYO5A, MYT1, NABP2, NACA, NACAD, NAP1L1, NAP1L4, NAT10, NAV1, NCBP1, NCBP2, NCKAP1, NCOA5, NEFL, NEFM, NEMF, NES, NFIA, NGDN, NHERF1, NHP2, NIPBL, NIPSNAP1, NKAP, NOC2L, NOC3L, NOL10, NOL4, NOL8, NOLC1, NOM1, NONO, NOP10, NOP2, NOP56, NOP58, NPAS3, NPM1, NR2F1, NRAS, NRDE2, NSF, NSRP1, NUCKS1, NUCLEOLIN, NUDT21, NUFIP2, NUMA1, NUP153, NUP214, NUSAP1, NXF1, OR5K4, ORC2, ORC3, OTUD4, OXNAD1, OXSR1, P4HA1, P4HB, PABPC1, PABPC4, PABPN1, PACSIN2, PAF1, PALLD, PARD3, PARP1, PAX3, PAXIP1, PBRM1, PBX1, PBX2, PBX3, PCBP1, PCBP2, PCDH11Y, PCF11, PCGF1, PCID2, PDAP1, PDCD11, PDCD5, PDCL, PDIA5, PDS5B, PELO, PFKM, PHAX, PHC1, PHC2, PHF10, PHF14, PHF2, PHF21A, PHF23, PHF3, PHF5A, PHF6, PHF8, PHLDB1, PHRF1, PJA1, PLCB3, PLEC, PNISR, POGZ, POLDIP3, POLR2A, POLR2B, POLR2E, POLR2H, POP1, POP4, POU3F2, POU3F3, PPAN-P2RY11, PPFIA2, PPHLN1, PPIG, PPIL4, PPM1G, PPP1CA, PPP1CB, PPP1CC, PPP1R10, PPP1R12A, PPP1R12C, PPP1R26, PPP1R9A, PPP1R9B, PQBP1, PRCC, PRDM2, PRKAA1, PRKAG1, PRKAR1A, PRKAR2A, PRP4K, PRPF19, PRPF3, PRPF38A, PRPF38B, PRPF4, PRPF40A, PRPF40B, PRPF6, PRPF8, PRR12, PRRC2A, PRRC2B, PRRC2C, PRSS2, PSIP1, PTGES3, PTMS, PTN, PUF60, PURB, PWP1, RABL6, RAD18, RAD23B, RAD51AP1, RAI1, RALY, RAMAC, RANBP2, RANGAP1, RAP1B, RBBP4, RBBP5, RBBP6, RBBP7, RBM15, RBM15B, RBM17, RBM19, RBM25, RBM26, RBM27, RBM28, RBM3, RBM39, RBM4B, RBM5, RBM6, RBM7, RBMX, RCC2, RCL1, RCN1, RCOR2, REM2, REPS1, REXO1, RFC1, RFC2, RFC3, RFX3, RIC8B, RING1, RIT2, RNF2, RNMT, RNPC3, RNPS1, RO60, ROBO1, RP9, RPA1, RPAP3, RPL10, RPL10A, RPL11, RPL12, RPL13, RPL14, RPL15, RPL18A, RPL19, RPL21, RPL22, RPL23, RPL23A, RPL24, RPL26, RPL27A, RPL28, RPL29, RPL3, RPL30, RPL31, RPL34, RPL35, RPL35A, RPL36, RPL36A, RPL4, RPL5, RPL6, RPL7, RPL7A, RPL8, RPL9, RPLP0, RPLP1, RPLP2, RPRD1B, RPRD2, RPS10-NUDT3, RPS11, RPS12, RPS13, RPS14, RPS15A, RPS16, RPS18, RPS19, RPS2, RPS20, RPS23, RPS24, RPS25, RPS27, RPS28, RPS3, RPS3A, RPS4X, RPS6, RPS8, RPS9, RRP1, RRP12, RRP15, RRP1B, RRP8, RRP9, RSBN1, RSL1D1, RSRC1, RSRC2, RTF1, RTN1, RTN4, RUNDC3A, RUVBL1, RUVBL2, RYBP, S100A8, SAFB, SAFB2, SALL1, SALL2, SAP130, SAP18, SART1, SART3, SBF2, SCAF1, SCAF11, SCAF4, SCAF8, SCAI, SCRT1, SDAD1, SDE2, SEC16A, SEC24B, SENP3, SERBP1, SET, SETD2, SF1, SF3A1, SF3B1, SF3B2, SF3B3, SF3B4, SF3B5, SFPQ, SFSWAP, SIN3A, SIN3B, SIPA1L3, SKIC8, SLAIN2, SLC7A8, SLCO1C1, SLTM, SLU7, SMARCA1, SMARCA2, SMARCA4, SMARCA5, SMARCAD1, SMARCB1, SMARCC1, SMARCC2, SMARCD1, SMARCD2, SMARCD3, SMARCE1, SMG6, SMU1, SNIP1, SNRNP200, SNRNP27, SNRNP40, SNRNP70, SNRPA, SNRPB, SNRPB2, SNRPC, SNRPD1, SNRPD2, SNRPD3, SNRPE, SNRPF, SNRPG, SNW1, SON, SOX11, SPATS2L, SPECC1L, SPEN, SPIRE1, SPTAN1, SRBD1, SRCAP, SREK1, SRFBP1, SRGAP3, SRPK1, SRPK2, SRRM1, SRRM2, SRRT, SRSF1, SRSF11, SRSF2, SRSF3, SRSF4, SRSF5, SRSF6, SRSF7, SRSF9, SS18L1, SSB, SSBP2, SSRP1, ST13, STEEP1, STMN2, STRBP, STXBP1, SUB1, SUDS3, SUGP1, SUGP2, SUPT16H, SUPT4H1, SUPT5H, SUPT6H, SUZ12, SVIL, SYMPK, SYNCRIP, SYNE1, TAF10, TAF12, TAF15, TAF2, TAF4, TAF5, TAF6L, TAF7, TAF8, TAF9B, TAOK1, TAOK2, TARDBP, TASOR, TASOR2, TBC1D10B, TBL1XR1, TCF12, TCF20, TCF25, TCOF1, TDP1, TENT4B, TERF1, TERF2, TERF2IP, TFAM, TFAP4, TFIP11, THOC2, THOC6, THRAP3, TIAL1, TIGD1, TIGD2, TIPRL, TJP1, TLE3, TMED8, TMF1, TMPO, TNIK, TNPO1, TNRC6A, TNRC6B, TOP1, TOP2A, TOP2B, TP53BP1, TPP1, TPR, TRA2A, TRA2B, TRIM28, TRIM33, TRIOBP, TRIP12, TRRAP, TSSC4, TTC14, TTF2, TUB, TUBA1A, TUBB, TUBB2A, TUBB2B, TUBB3, TUBB4A, TUBB4B, TUBG1, TXK, U2AF2, U2SURP, UBAP2L, UBLCP1, UBTF, UBXN7, UPF3B, URB1, USO1, USP10, USP39, USP47, USP48, USP9X, UTP3, VCP, VIM, VPS29, VPS4A, WAC, WASF1, WASF3, WBP11, WDR25, WDR33, WDR43, WDR44, WDR5, WDR70, WDR82, WIZ, WTAP, XRCC1, XRCC5, XRCC6, XRN2, YAF2, YBX1, YTHDC1, YWHAE, YWHAG, YWHAQ, ZC3H13, ZC3H14, ZC3H18, ZC3H4, ZC3H6, ZC3HAV1, ZCCHC17, ZCCHC8, ZCRB1, ZEB1, ZFC3H1, ZFHX3, ZFHX4, ZFP91, ZFR, ZGPAT, ZHX1, ZIC5, ZMAT5, ZMYND8, ZNF219, ZNF276, ZNF318, ZNF326, ZNF33A, ZNF462, ZNF512, ZNF516, ZNF521, ZNF527, ZNF532, ZNF536, ZNF579, ZNF608, ZNF618, ZNF629, ZNF638, ZNF652, ZNF655, ZNF687, ZNF691, ZNF768, ZNF787, ZNF837, ZRANB2, ZRSR2, ZSCAN5A
